Paper: PMC8452540 (part 4 of 4)
Source: Rummagene, which extracts columns of genes from supplementary tables. Genes are given as human symbols even where the study used another organism, and not in the table's order.

Column: mmc2.xlsx-Table_S3-Unnamed_27
Genes (2285): DNAI3 TCEAL2 MX1 ASGR1 SLC22A9 PRELID3A LMO2 PCDHA4 ENPP2 FMOD DIRAS3 CXCL3 XYLT1 CFAP184 COL20A1 HNMT C4orf50 TM4SF5 F10 CASR TMEM158 ATP8B3 RGL3 PECAM1 RAB33A EPS8L3 CXCL6 SLC34A2 CDON GPR85 CABCOCO1 MUC1 RNF186 NMNAT2 ACSS1 FAM186B HESX1 UGT2B7 GPR160 SLCO1C1 HRC QPCT PRR15L RSPO1 C2CD4A GJD2 MUC6 THBS1 IL13RA2 MITF CRB2 PRR19 KCNE3 CORO6 ARHGDIB SYT14 IL22RA1 ADAM11 VPREB3 IGDCC3 ICAM5 CARMIL3 RASSF2 SLC26A7 CPNE4 SMPDL3A TCERG1L CDHR3 RGS7 TMED6 NR5A2 SMAD9 PPARGC1B FGF18 SLC35G6 ISL1 TMOD1 C20orf202 CDH6 MX2 SLC43A3 GRAMD2A FLRT1 CD74 TECRL CA7 LRRC4B SLC4A10 HOXB2 HOMER2 BMP6 GBP3 YPEL2 UCP3 UNC80 SMLR1 ACTN2 DPF3 IQGAP2 COL4A4 GALNT1 LEFTY2 KCNC2 GPD1 MIA2 TMPRSS13 KRT15 STUM UNC13A ANXA4 ARMC3 DRP2 PHEX ABHD12B VTN MAGEA11 ENTPD3 RNF224 SMC1B SMIM31 APELA PITPNC1 TMEM114 FMN2 SH2D5 SEMA4G MMP7 SPINK1 LCN15 SLC39A5 MUC13 FGF19 CPA4 CA8 ATP8A2 PRSS53 PVR PTP4A1 TNFRSF21 RHBDL1 ASIC2 POU4F1 NCCRP1 FGFR2 VWA5B1 FCGR1A COMT GPX2 RTL9 EEF1A2 MYOM1 HLF NR1I2 CAPN5 FAM20C B3GNT6 CCNB3 INA F7 CD40 SPINT1 AR VSTM5 MATK SERPINA6 CDS1 DCC CRYGN LRTM1 DYNLT2 SCARA5 ACTL6B EMCN GABRB3 ENHO CRABP1 FFAR1 TUBB3 FABP2 ZSCAN10 HSPA12A SLC7A9 SULT1B1 SLC1A1 MGST2 PLEKHG6 NALF1 NPC1L1 CNIH2 STC1 RAMP1 GLP2R KIF19 THEM5 SALL3 AJAP1 TEX29 BTF3 AGMAT MYO3A MYRIP TLCD3B STMN2 TBX22 ASPDH FXYD1 CLDN5 NLGN4X FTCDNL1 S100A10 TMEM74B ITM2A RAB6C SYNM CNR1 CCL4 SLC28A1 TCN2 PCDH8 VGLL1 DIPK2B SPAG1 KCNJ16 NIBAN1 CDX2 DMBT1 DUSP8 RPS4Y1 CXCR4 ACTRT3 MFSD6 SIGLEC6 ENO4 GLIPR1L2 SVOPL SAMD9L GLT1D1 ACP2 STARD9 GJB1 SPOCK2 TSPAN1 LGALS2 TMEM196 CD93 TNFRSF11B SLC30A1 FOLR1 UNC13D MSLN EMC10 SLC49A4 MYOZ3 OPRK1 CLDN2 FAM177B MYBPHL RIPK4 NALF2 KIF24 FGG ADGRF3 LIF HAPLN1 RSPH4A GRB14 FES TMEM229B PON2 GP1BA TMEM179 CHGB PDE3A MORN3 GCHFR ANGPT2 PODXL CGN NCAM2 DMTN NPHS1 APLP1 CAPN8 MOGAT3 C3orf80 CAMSAP3 TRMT9B LMOD2 VAV3 MPDU1 GIT1 SLC16A12 PAX6 HSD17B3 TMEM200A CXCL2 SUSD2 ZNF860 PRND COL9A3 ADGRG5 ATP13A4 CRYBA2 LCT PRR18 SLC16A14 WNT11 UGT2A3 TMEM200C TACC2 DYSF CRH CMKLR1 TAP1 CLDN18 SLC2A14 CNTN3 KLRK1 CCKAR FGD5 HAGHL CACNA2D1 MOGAT2 RIPOR2 GRID1 IL36RN PLPPR1 RAB20 OTOG ITGB2 SLC7A7 SLCO3A1 PACSIN1 ADGRG1 RGS9 LARGE2 PRRG2 P2RX4 N4BP2L1 C1orf226 MTTP BSN SLC35F4 ABCA13 ZDHHC22 BCL2A1 SSTR3 SIX3 ATP2C2 SERPINA1 KIFC3 MAFB STEAP1 LY75 CKMT1B SRRM3 PRLHR ERICH3 TYW2 PRRX2 AHRR SOX21 CMPK2 PRODH2 SLC29A4 HHEX KCNN4 NHERF1 PCK1 CORO2A SV2B SLC17A7 LRRTM1 SUSD3 NOTCH4 SAMD11 SERPINB8 SSTR2 SOAT2 SMAGP TMEM278 SPRN CYBA ATP6V0D1 B4GALNT2 LTK SMIM22 PIK3R5 ESM1 CEACAM19 TSHZ2 SPTSSB RUNX1 LYPD3 GFPT2 LAMP5 GALNT16 PRSS35 ATP12A SERPINA11 SCN4A PZP BEAN1 ADPRHL1 TMEM185A TMPRSS3 NIM1K SACK1E ADGRG4 SLC22A8 IGFL2 NMU UCN HMOX1 KDF1 KCNK10 RGN ACRBP FA2H AMZ1 BICDL2 FAM3B DUOX1 ABCC3 TFEC TNNI3 CCDC110 LTF C22orf42 LAYN LCP2 CAV2 NRXN3 GOPC ESAM UPK3A IL17RE SYNE4 SYP CLDN7 ATF5 ZNF69 ADCY1 NTRK2 LIPH SERINC2 REN NLRC4 GIMAP4 GPRIN1 OTULINL SLC28A2 TSPAN33 CAPN9 FSTL4 TBX3 MYH6 MAMLD1 CDH1 SFXN3 IGFBP7 CHST9 KCNAB3 MS4A10 FGF12 C4B BST2 CDHR5 NPPA ASCL2 PTGER4 ITIH2 PRSS3 INSYN2A LONRF3 PROM1 NFASC CFTR SELENOM C8B MMP1 PIK3AP1 PKP3 DGKE SLC43A2 AOAH SP8 TLR4 ARID3A NNMT PROX1 HABP2 ADGRG7 ABCG2 PALM3 TENT5B RAB25 ARX CARNS1 MAP3K5 MAP7D2 EPHX4 PCDH19 NEDD4L BHLHE40 FAXC VILL RFX6 TLL2 GMNN LRRC31 CFAP299 ERP27 S100A11 KLK13 MYL3 PPP1R14A ST8SIA4 SNTB1 MYO18B LRRIQ1 C1QL4 RIIAD1 SOX1 F3 SSC4D CMYA5 IRF1 PKIB TSPO MFGE8 GRIP2 MAPK11 C1QL1 GJA5 GPT2 GSTM3 TPH1 EDA CDH5 UGT2B11 HAS1 BAAT ESPN TRH OIT3 FOXF2 ARHGEF15 ZFPM1 SCAMP5 ZDHHC14 DAPK2 KLHL1 LFNG PIP5K1B LGALS8 COX6B2 RIN1 PGPEP1 SBSPON RBM46 RBBP8NL GRHL1 CASP4 GMPR KIF1C BCL2L14 GOLM1 AK5 UCN3 SLC26A3 CAMKV APOC3 BANK1 MPZL2 COL2A1 CDH17 AVPR1B FSTL5 KCNC1 PPY VWA5B2 EHF TNFRSF14 PHLDA2 FLACC1 IL3RA GPR39 TMT1B UPK1B RUNDC3A EHHADH TGFBR3L ANXA13 TMIE CYSRT1 NEUROD1 SPIB VWC2L DBI CFAP65 STAP2 HPGD STAMBPL1 KL DPP10 TNMD GPRC5B DOCK8 SH3GL2 GDAP1L1 ZSCAN16 DNAH5 FRAT1 GASK1A UGT2B15 LRATD1 RIPK3 ITIH1 SLC13A2 CER1 KRT8 NPB TXNRD2 NCOR2 GAL CHST2 IGSF21 ARFGEF3 PTGS1 NT5E PRSS23 HEPH PKD1L1 NKPD1 MTCL1 RBM8A SUSD1 LYSMD2 LGALS3 CDKN2B VSNL1 AKR1D1 HHIP CTSH TERT MSX1 ABTB2 CTSA ARL14 RASD2 ACSL5 TPO TLR5 RASSF6 GSDME EPHX3 SLC28A3 GRAMD2B STAB1 DHRS11 UPP1 TUBA1A ACTA2 KIF1A C4BPB ARC ESRP2 HBD GOLT1A RAC2 MCOLN3 CCDC198 ZNF93 SOX8 LRRC73 SLITRK1 PLEKHH2 ITIH5 PSD4 M1AP PNMT SEMA6B MASP1 NPR1 SLC30A10 GRIN2B TMEM150B FAM133A ITPKA BAMBI NRCAM SCG2 CNGA1 APOA4 PRAP1 ENKUR AOC3 CLDN3 ANXA8 LY6E FOXA3 TSPAN7 RNF125 OR2I1 GCH1 LCNL1 UGT2B17 BRINP2 INTU EPHA10 CTSZ CBS ESRP1 ONECUT2 PCDHGC4 ABHD2 TAC3 GPNMB IFNE EPHA1 NHERF4 POMC CCDC85A ABTB3 RAB39B ZIC2 PPFIBP2 DLGAP3 HSH2D IGSF23 CLDN16 GLRA3 NAT1 DLX3 ARSL SLC8A2 SGPP2 ABCB1 TIMD4 PTPRQ ISX ASL ADAM28 PDYN SLC24A3 CTNNA2 DGAT1 PLEKHH1 MAPK13 KISS1 BTNL8 SMIM5 ZNF615 ACE2 ANKRD18A NINJ2 KIZ CADPS TCF19 TMEM176A RCAN2 SLC6A16 SLC35D3 SUSD5 CXCL1 FAM111B SOWAHB ALPI LTBR CERKL ANKRD33B CLGN EPSTI1 NAALADL2 BIK MAP3K15 ADGRF5 CSGALNACT1 PTGES LAMA2 UCP2 CHRM3 FGFR3 SMPDL3B TMEM14A ANGPTL4 CKMT2 RAB19 TMEM145 NKX6-3 DCST1 XPNPEP2 RARRES2 IRF8 NTN5 ARMC12 TUBB2A FBXO24 CALML4 TMEM190 SHISA7 SLC2A8 FER1L6 IFI6 C2orf72 SBK2 CFAP107 RHD SFRP2 SLC4A11 CTSS CIDEC GAD2 FEV DHX58 ADRA2A ANKRD13B ACY3 GRID2 VEPH1 GJA4 NFKBIZ ALB GPRC5A PXK RAB31 ZNF283 FBP1 MPP1 GNRH2 RAB3D SPRR2E ASB9 EIF3M EDN1 IGSF1 AMBP MEI4 RASGRF1 FBXL16 MAFA APOBEC3H HSD17B2 ILDR1 CKMT1A PADI2 SPOCK3 SLC35F3 MLXIPL CPPED1 DNASE1L3 GK ELOVL2 AP1M2 BCL6B GRIK3 TMEM176B BORCS8 CDH12 GRPR SMPD3 BORCS7 TEX15 KLHL32 INSL4 TIGD3 CALB2 NXPE3 EBF2 ABHD11 ITGA8 BMP2 SLC4A9 EBI3 SLITRK5 DCT JAK3 VSTM2L NOD1 CNGA3 ANKS4B KCNS2 ZNF366 RAI2 EGFR KIF5C HOXB3 LMX1A LEFTY1 GPBAR1 PMM1 RBP2 KRT18 LRRC10 CHRM1 CYP3A5 AKR1C3 ATP4B GC ZNRF3 SLC25A10 COBL HOXB7 ERBB3 SPAG6 TCEAL6 CELA3B TMOD2 C2CD4D ERLN SLCO4C1 ALDH3B2 UGT3A1 PI3 MGLL BICC1 ACAP1 SLC2A9 KIF17 SEC14L2 GCG PAH MLN MYCBPAP VWA1 MYORG CROT TFF2 DRD1 MUC20 WNT2B NGEF STXBP5L SYBU TRPV6 CDH3 APOA2 CDKN1C ONECUT3 ATP1B2 SULT2A1 SALL1 RAD52 TCF24 PLAGL2 LRRN3 RGL1 LAMP3 CEACAM7 TMEM255B CCDC68 GALNT8 SYT7 DOC2B ADAMTS18 UGT8 IL2RG MSR1 PTGDS ARHGEF19 ECM2 SFTA2 EPYC ADTRP MGAM PPARGC1A TDRD7 ZNF439 PCDH11Y ARHGEF10L SPAG16 HGD APOL3 KRT24 NR0B1 TNFRSF9 XAGE2 CD300A SDC4 MYT1L ADCY5 KCNH6 GIMAP6 SFMBT1 GRM8 TMPRSS9 HAND1 POPDC2 TMEM72 GPIHBP1 TTLL6 CSF3R ZG16B PPP1R16B CFAP90 FGF5 GRIN2C GSTA2 STX3 HUNK ECEL1 TFAP2E ADRA1B SPOCK1 PREX2 FAM222A SLC18A2 SMYD1 MYL4 RAB37 ADGRL4 NPIPA8 GCNT1 S100Z ROBO4 NDP LRRC4 BTNL9 VSIG2 SYNE3 CELF3 PCSK1N NEGR1 BCL2 HNF1B EXOC3L4 DUSP5 ITGAM HNF4A SEC11C RAB27B DCLK3 ADAM23 P2RX1 LRRC19 MATN1 FADS6 WDR17 STK32B NPPB UTS2R GRHL2 GCNT3 CTXN1 SIGLEC1 SOX18 EFCAB5 KCNE1 NEU1 ADAMTS16 PRLR RSPH1 SHBG HPN EFHC2 DOK6 CCL4L1 STON2 TRIM14 MAGEB17 COL4A3 ITPR2 SPTLC3 PAX4 H3C4 SLC6A19 TM7SF2 TSNAXIP1 UNC13C PALD1 CLIC2 TSPAN15 UNC5A TMEM37 SPTBN4 SSPN PLPPR5 CPA2 RASD1 FCHO1 PPP1R17 OTOP3 AOC2 LRRC70 MYO15A AMN VIL1 KCNJ5 TNFSF15 TM4SF20 CYP2U1 UNC93A ACKR2 CEMIP HAPLN2 PLD4 APOBEC2 INAVA CA2 NEURL3 TMEM151B TAC1 MED12L MYOCD PTX3 POPDC3 TMEM86B SOFU1 CLVS1 CNTNAP5 SH2D3A ARL11 HYDIN CYP1A1 GCNT4 SH2D4A CLDN4 PTCHD1 RNASE6 CCDC152 DNER CRIP3 TBXT TSPYL5 MPV17L MMP25 PRCD NPFFR2 ALPK3 RASSF9 PCDHAC2 GALNT13 FOXA1 ATOH7 PSD2 ARHGEF4 SOX17 BTBD17 GNAO1 CHRNA10 MUC3A LRP2 PCSK2 SERPINI1 ADARB2 SPARCL1 GUCY2D IL1R2 CPLX1 PLCH2 REP15 CCL3 ALPK2 CDCA7L ABCC8 OXER1 MS4A6A TNFRSF12A OR6T1 ANO1 TTR ORM2 CDCP1 ASAH1 KLK7 CRTAC1 PCDHB16 OLFML3 FOXJ1 DEGS2 PTPRN EPX ZNF671 ACAN RTBDN GLTPD2 KLF4 VASN AEBP1 OAS1 GUCY2C PTGDR2 SERTM2 PBLD BDKRB2 CRYM ISG20 ZNF804B PIK3R3 FERMT1 AGTR2 LPCAT2 ZNF771 LHFPL3 GCOM1 PAQR7 KCNJ13 FAM107B SPSB2 KCNF1 DES SMIM24 MAP3K7CL SCN9A ZNF717 DENND1C OCLN ENTPD7 FAM135B DTX4 CLCNKA POF1B AKAP7 CADPS2 PRSS12 SPRR2F MIXL1 PTPRN2 FTCD ADGRA1 H2AC7 LIPG SLC6A4 SMPD1 AGT WEE1 CREB3L3 SLC6A15 ADM SLC38A11 RBM43 INKA1 GPR158 DIPK2A CNTN4 VRTN ARHGEF35 CUX2 CPA6 SERPIND1 MAOA DISP3 HNF1A DUSP6 BATF2 LINGO2 NPAP1 PTPRB FUT3 CASQ2 TGFB3 DNAH12 CTNND2 IGF1 KCNQ4 DDIT4L TMEM125 TAF1D SPRY4 RAB3C RARRES1 HOXC5 SH3BP5 EDN3 VWDE ARSD FGF23 C1orf116 F5 LRRC26 DHRS2 MDGA1 UPK1A SCARA3 CLTB PDX1 UGT2B10 TNNT3 PPFIA2 EMILIN2 TUB MYBPC2 MANEAL THY1 GLDC IFIT3 TUBA4A SV2C GLIS3 ERBB4 PON1 PGCKA1 APOA1 APOE AKR1B15 SOWAHA HLA-DOA GDF7 VGLL2 IHH ADH6 TLCD1 ALDH1L1 IGFALS TUBB1 GRIN1 PCYOX1L BNC1 TP53I3 CACNA1E IL18 SCML1 APBB1IP TOR4A COXFA4L3 PEX5L ACVR1C UTF1 FOXD4 PYGM TTC22 WWC1 SLC23A1 CLIC5 NTS LBX2 ST14 CPLX2 F2 ERICH4 PLA1A PLXNC1 AIF1L CLDN1 MEP1A ASS1 DNAJC6 DISP2 CD44 NFAM1 ELAPOR1 KLK5 ALG1 SLC19A3 PHLDB2 SRY SQOR MYH14 UBD VCAN SLC38A5 CCL14 GRM4 NOL4 TMEM151A CEBPD THSD7B UGT2B4 SLC37A1 IL15RA GBA3 TNFRSF11A NELL2 CAMK2N1 MCTS2 CRHR1 RIMKLA SLC25A27 NAT2 NRK KLF2 A1CF SLC22A3 AQP10 PROZ HOXB4 IL20RA FOXS1 RP1 RHBG DCDC1 CALHM3 ACOT7 GABRB1 NKX3-1 KCNAB2 GIPC2 ANKRD40CL NEXMIF ALOX5 AQP3 CDC50B ENC1 KIAA0319 SERPINA10 CDH2 ITGA2B C1orf210 BNIP5 MMRN1 RIMS2 NEUROD4 PCDHB9 CYP2C8 TMEM132B EPN3 TAL1 HSFX1 SLC60A1 NPY5R MAP6 CHRDL2 JAKMIP1 SBSN PCOLCE CCNI2 GBA1 FOXO6 GNG4 ACE CYS1 CLDN19 TUBB4B HMGCS2 FZD10 MYO16 RBP4 KRT19 RAB17 CD14 KCNS1 TFCP2L1 NT5M KSR2 GGTLC1 SLC39A2 IMPG2 VWA2 TMEM207 CRYL1 C6orf132 AKR1B10 GABBR2 MSMB CACNA1B GHR PRSS22 IL12A BCAS1 IYD CX3CL1 PRDM16 ATP2A3 PPBP SLC6A2 SORCS1 FUT4 MEIOC RBM20 MARCHF4 CCNG2 MSRB1 PRSS1 SOX9 CD8B SLCO4A1 HHLA2 CAT NPY1R OXT ECSCR TMC4 GLS2 MAN1A1 ANGPTL3 KLHDC7A SLC5A9 XIRP2 GPR4 SLC26A2 GRM7 FRMPD4 MAP7 ANO3 ABCC6 MYOM3 MYH4 ITGB7 TMEM238 ACSM3 SERPINF2 DNASE1 HACD1 FLT1 DLGAP1 TPPP C2 CLRN3 ZNF880 CHGA TUNAR SPHK2 DUOXA1 SH3RF2 HNF4G DRC5 GJA3 GPR68 APOB CAPN13 ANPEP ABAT PAQR5 TLR2 RIMBP2 MYZAP ACTC1 RNF180 AQP11 KCNG2 XKR4 CACNA2D4 TMCO4 MARVELD2 SI MS4A8 PER3 GRM1 STX11 SLC52A3 SLC13A5 FRMD1 C6 CPM LOX HLA-DRB1 DAW1 TSC22D3 H2BC9 RAB3B PYCARD SLC27A4 PDP1 RIPOR3 TBC1D10C BSPRY SFRP5 ADCY3 MARCHF1 ZBED1 DHRS7 LRRC10B NEUROG3 RAMP3 RHOH AHSG ETNPPL GSTA1 SLC44A3 CPNE9 SCT NKX2-2 KALRN PNPO KCND2 PROCR DAGLA MOB3B PLAAT5 REEP1 KIRREL2 CHRM4 ACAA1 ANK1 GATM PLD5 MYO7B ANXA10 PLVAP ZFP42 CELA3A CHRNB2 TBC1D2 SLC44A4 SCGB1A1 SLIT1 FNDC1 CARMIL1 TMEM235 INS EPS8L2 AQP7 C19orf33 CARTPT DPP6 PRSS8 FOXE1 IL4R SP5 GPR119 NRXN1 TH SLC1A3 JAG1 CLDN6 NRAP SLC32A1 CYB5A KRTAP5-2 CDHR2 CXCL17 ZNF385C PRKCB TNFSF12 GP2 NDRG1 FRAS1 CBLC KICS2 RNF112 POU3F1 LRMDA HOPX PRIMA1 TSSK3 NUAK1 KNG1 ACVRL1 LYPD6B CTSE RHCE CAPSL DOK3 BAALC CBLN1 REEP6 FAM151A GDPD2 MAPK8IP2 CHAC1 AOX1 SLC2A6 CDH22 EPCAM FSHR MAB21L4 ADH1C FAM131B GCKR NEURL1 MYL7 SYCP2 SESN2 STARD10 ST6GALNAC1 SYT5 RELL1 SIRT4 LRG1 KCNK17 SLITRK6 ONECUT1 SERPINA5 TSPAN8 MYO1A B3GNT7 TAF4B APOBR CYB561 MLPH AGR3 LRP8 DRC11 TMEM184A GRIK5 NCKAP5 FZD5 PGAP6 FGFR4 SCN1B PYY KIAA1549L CYP2C9 PLN GOLGA7B CALCR SYT4 ZNF385B MKRN2OS RASL11A SLC15A1 ERICH5 AGXT NETO1 OVOL2 PLIN1 GFI1 SCGN ADCY8 LAMA1 CXCL5 HKDC1 GREB1L TBL1Y PDE1B SORBS1 TAGLN3 CLU SPARC FOXQ1 HS3ST4 HOXD1 SMKR1 TNNC1 SCML4 KLHL30 CFAP58 LRFN2 PLEK2 FBLIM1 CRB3 RIMS4 KCNK3 MACC1 SVOP SLC7A14 IL31RA LYPD2 XG TRIM55 MARVELD3 NNAT SERTM1 PLA2G10 EGFLAM CXCL16 CLDN9 EPAS1 CPQ C5orf63 RPS6KA2 EPCIP TNNT1 COQ8A MYBPC1 ADGRF4 GAL3ST1 APOL6 RASAL1 ANKRD18B DKK1 ASPH GAL3ST2 LZTS3 CA4 KCNQ1 GRIN2D FRMD4A PCED1B GPR63 ATCAY SERPINA4 GPX3 OVOL1 OSBPL3 KREMEN2 PLAAT4 CCR1 RAB26 SERPINB1 CLIC6 FBLL1 CDK5R2 CDC42EP2 CD34 ZNF552 CHST13 PKD1L2 S100A14 OLFM3 DNAH2 GAA FCMR ACTN3 MYBPC3 PLA2G1B SYK SHROOM3 FRMPD1 GRHL3 MYH11 LGR6 CNTNAP1 CCDC73 CFAP47 FAM78B MELTF GDAP1 HES6 RBFOX3 RSKR RGCC CES3 ANG STS ELAVL3 CHADL LRRN2 OVCH2 PRRG3 SACK1F C2CD4B ASB2 PLAC8 C11orf21 PLA2G12B PRDM1 TMEM82 LMO1 PTF1A ICA1 UNC45B EML6 ARHGEF38 HLA-DPA1 IQSEC3 CDC20B PARVB TRIM4 RAB15 FAM110D CEACAM1 APOH TNFSF10 NELL1 FXYD2 PROC KEL LEPR SSTR1 MMP24 C8orf34 ZMYND15 CFB SPACA4 FOXD2 KCNH7 DIO3 FGF14 IL17REL ART4 HES7 NRTN AMER3 ADCY2 PIWIL2 GRIK4 FBXO2 CSF1R GJB6 PCSK1 ST18 DDC TFF1 ITGB6 STKLD1 NCALD KCNK13 RDH5 CBLN2 IGSF5 TMC7 SULT1E1 TP53INP2 SLC22A23 SELENOP PCDH1 TMPRSS6 GHRL DNAH6 KCNA3 PCYT2 MAT1A LDLRAD1 SFTPD SERPINA12 CHCHD2 ST8SIA3 GBP2 USH1C PBXIP1 HEATR4 PID1 ST6GALNAC5 ASIC5 GABRA5 ARHGAP27 CRIPTO GABRA1 PHYHIP AMIGO2 VTCN1 ODAM BFSP2 CNGA4 CPVL CEACAM20 KLB RET CDH7 NRG1 RASGRP2 CAMK2N2 DLL4 OLFM4 ARID3C IL32 KCNMB2 FZD8 SEMA5B FGD3 PLEKHF1 GDA TMPRSS2 SIGLEC16 GALM AQP4 CPN1 ZNF135 TNR FBXO6 FAM163A HBG2 LYZ INHBB JAML KCNK16 WDR72 STEAP3 RDH12 CYSLTR2 GPR132 TDO2 CCL25 CYP11A1 FLT3 SYN2 SLC1A2 CCL20 CXCL12 SYT8 CORO2B SOWAHD SPP1 TRIM71 SYT2 TMEM40 MISP SLC2A2 FABP5 KCNB1 SGK1 MFSD6L DOCK10 LEMD1 QNG1 CFAP95 NPTX2 BEND4 URAD CCDC74B VENTX CHST8 SCNN1G DLGAP2 NMB KRT7 SLC26A4 C12orf75 ACOXL PPP1R1B HTR1E TMEM178B HEPACAM2 BRINP1 ASCL1 KRT4 SST PRRG4 SLC4A4 NCF2 ELF3 REG4 ALDH1A1 FGB SLC18A1 IGFBPL1 AOC1 RALYL ACSS3 ZBTB16 PGM5 CSF2RB GLYATL2 ZKSCAN7 SLC16A10 PGM2L1 PRODH DNHD1 CCL15 SLC10A1 YBX2 VSTM2A PHGR1 PLCL1 MROH5 PDPN CHRNA1 ANXA3 PTPRE AVP PSAPL1 AADAC IL23R TMPRSS11E SCNN1A HTRA3 DOP1B GSAP CHRNA2 DEPTOR THRB VGF DRD4 FILIP1L ZNF488 RYR3 ATP8B1 NKX6-1 MCHR1 B3GNT8 SNAP91 CLTRN TMEM139 TCTA FABP1 LRRTM2 RAPGEF5 TM4SF4 MLKL GLYCTK XIRP1 UBE2QL1 CD3G AFP RNF128 HDHD3 SAMD3 CYP2B6 LAMB3 ALK SOX6 SERPINE3 PCDHGC3 CYP2W1 BPIFB1 SLC68A1 RAP1GAP2 TMEM236 NLRP3 IRAG2 ADAMTSL4 CD3D OTC TRPC7 TTC39A PDE11A GLB1 SLC30A8 MFNG ORM1 REM2 PLBD1 BBOX1 MAN1C1 ADAP1 KLHL25 LAMC2 CYBRD1 PKHD1 TMEM51 RBP7 PIGZ PNOC RNF182 DRC1 FAM81B P2RY2 TMEM163 PHYHIPL CCDC87 MYRFL CRYBG2 HCN3 GALR2 NPM2 FUT6 AKR1C1 PDZK1 PIK3CG LRRC66 XKR7 KCTD19 DRC7 FAM162B TRIM63 STRC DPPA4 PTPRT SLC26A5 ENPP7 LHFPL4 DHCR24 PDZD7 STEAP1B KLHL3 GALNT3 FFAR4 IRF6 B3GALT1 RPS6KL1 UNC93B1 KIF26B TMEM121B BCO1 SAMD15 KCNJ6 ALS2CL FFAR2 MRO CARD11 CACNA1A SCN3A GGT1 SLCO2B1 VSIR CLEC14A ANO5 NECTIN1 CEL ADD2 GRM3 CFAP221 VIPR1 TAFA5 FGA KDR F11R CAVIN3 MALRD1 KCNJ8 MMP9 LRRC25 CD72 CPEB1 SUSD4 H2AC20 KLK8 RNASE1 SLC24A2 ANKDD1B MYB GALNT18 PDE2A GPA33 MAOB CYP2C18 C1QTNF12 H2BC21 QRICH2 MICAL2 PLA2G4F C5 LONRF2 TMEM132D BDH1 SHD EMX1 LRAT SLC17A4 KIF12 ASGR2 CFAP44 CTCFL SLC34A3 C11orf87 CD96 CEBPA BCAN NR0B2 SLC15A4 CACNG4 HAVCR1 BRINP3 ABCA6 MYCT1 NRG2 ALDOB SLC5A7 F2RL1 PTK2B LCN12 CDH16 CACNG7 SLC38A4 RELL2 RBM47 CA10 CCDC33 IL1RAP ANKRD35 STOM TRPM6 FXYD3 WT1 FAM78A GREM2 TFF3 DEFB1 KLF9 ROS1 VXN NOSTRIN SEZ6L IKBKE C1orf115 RRAD SLC15A2 ADPRH LGALS14 HPX RGS10 SLC45A2 CEMIP2 MYH7 SCG3 GRIA2 PIEZO2 ATP10B ZNF626 RTN1 PIR SEMA6A PDE6A ANKRD53 FUT2 PLPP4 LIPC ADGRD1 CSRP3 CCL23 HS3ST1 HYAL4 C8orf88 LST1 COL28A1 KCNMA1 PRR15 ITIH3 B3GAT1 FHDC1 GRK1 TMEM31 LIPF ANKRD1 PLAC1 HAAO GLIS1 B3GNT3 PLEKHA6 NBEAL2 ITPK1 INSM1 KCTD12

Column: mmc4.xlsx-Table_S6-Unnamed_1
Caption: cluster revealed significant downregulation of some known and potentially novel pancreatic regulators (Figure S7A, **Table S6**)  Table S6. Day13 10× single-cell RNA-seq differentially expressed per genotype in each cluster (p < 0.05)
Genes (259): KRT19 NR2F1 EDEM2 MYL12B EAF2 PDLIM1 SYT8 KRT8 SPINK1 ARPC5 ACOX2 AHNAK WFDC2 PLD3 TMBIM1 ERGIC3 ABHD11 PSAP HPS3 PSME1 PRSS2 KIF1C PRSS1 GSN GOPC ARHGEF37 NPW LGALS3 LITAF MOCS3 PTRHD1 MTUS1 LYPD1 RGS2 TTR ETFB RPS5 FAM174B LMNA SPINT2 CDK13 SPOCK1 GCNT1 DYNLL1 REEP5 IGFBP6 MICOS10 PGM2L1 TINF2 CDH1 SERF2 ACAA1 HEXB SMIM19 SPINT1 PDE11A LEPROT APOA1 CTSD APOE CD9 TPBG NEK11 NRXN3 TM4SF4 IL4R ELF1 CPLANE2 KCTD16 CIMAP3 CPB1 SC5D GPX3 OS9 SFXN5 MT-ND4 MIEN1 MAPRE2 MPPED2 MICA JAK1 SULT1A1 CAVIN3 FOXA3 UCP2 BMP7 RPL4 DENND2D UACA COX7A2 UXS1 CADM1 MMP23B MYH9 ITGB6 SERPINF1 EPSTI1 ARPC3 SPAG16 VTN CLDN7 LHFPL6 ITM2C TSPAN15 ATOX1 ZNF528 FBXO2 B4GALT1 MAN1A1 GSTT2B ERP27 IGF2 SORL1 MDK BCAM BEX1 HLA-C AGR3 COMT MMP11 EPCAM SERPINI1 FKBP1A RAB13 IGFBP2 TMEM141 SOD3 CTSB SAT1 CTSH PDLIM4 RPN2 TPM1 GPC6 PROSER3 AGTRAP SLC30A4 KRT18 ASB1 TMSB4X CPA2 ANXA3 YPEL3 ARID3A EFEMP2 SH3BP4 CLMN SIM1 ZNF22 NDUFS4 CCDC68 ZNF300 HLA-B CD99 SH3BP5 KCNK1 IFI16 TAX1BP3 DNAJC15 MACC1 ABHD6 IGFBP5 SIRT3 RHOC APBB3 AR THUMPD3 CCDC157 WLS BMP3 TMEM179B CALM2 CCSER1 IRF1 ROBO1 BEX5 SMOC2 RASSF4 TIMP1 EMC4 CD151 MYOM2 PYCARD TTN ABHD2 RAPGEF5 LLPH PLCB1 CSTB SLC15A2 S100A11 RTN4 AQP3 MEIS2 LTC4S ANXA2 ADA2 CDH10 TMCC1 CYBA HPS1 PIK3CB PLCL1 PPIC EPN3 EMID1 ANXA11 MAP3K13 CYSTM1 DSTN TSPAN5 TENT5A IFI35 BAMBI VMP1 CXXC5 SKIL CD59 FGGY DDOST ATRAID PFN1 NHERF1 PERP CD63 TSSC4 DSP CETN2 MYL12A FOLR1 TMEM205 MRPL3 SNX7 CLDN4 CCDC141 PDE3A NPNT LY6E TFF3 ALPK3 B9D2 DNAJC22 C19orf33 AOPEP SPARC TAGLN2 SMG9 JOSD2 SEMA3D GPR37 DLK1 TPT1 PRICKLE1 FRZB TMEM256 CEBPB TNFRSF12A NPC2 COQ8B

Column: mmc4.xlsx-Table_S6-Unnamed_2
Genes (292): NBPF26 PSIP1 CDK14 STAT1 SERBP1 RPRD2 ZNF813 LDHB MRPL1 ARHGAP5 ZNF486 HSF2 SELENOP CPM ING5 RPL39 ZNF552 AASS ZNF594 TTC21B RRBP1 SMYD2 KMT2E UHRF1 RPL41 LRRN1 EHBP1 EPB41 FNBP1L SORD EXT1 LUC7L3 P2RY1 MT-CO3 CKB ABI2 UGDH RNF141 OGA HNRNPU MRS2 SDC2 NRDC PHGDH RPL35 RPL18A RIPPLY3 LRAT NASP ZNF808 NINL INTS4 VEGFA FBXO21 CAPRIN1 ILF3 COL4A1 LIN28A HIPK2 RFNG GLUL SAP30 BTG1 RPL32 HOMER3 STMN1 SCD ANKRD36C NDFIP1 MIF AMD1 RPS11 FABP5 ZNF254 CDK2AP1 EPB41L5 BCL11A HSP90AB1 RPL37A CAMK2N1 PARP14 ZNF761 RASSF9 IDH1 ZNF670 EPHA7 CLU TET1 ZNF219 BRD2 B2M HNF1B TMSB10 ATP2B1 WNK3 BCL7A YTHDC1 FN1 BPTF CBX1 HMGA2 NUDT21 NHS KDM2B CHST9 CBX3 CD200 NTHL1 CCNJ SNN RPL36A MCM4 MYL6B TUBGCP4 GNB5 TUT4 TMEM123 POLR3C ROBO2 WASF3 HNRNPH1 CEP78 EPB41L2 PPP2R2A MECOM EHMT2 RPS21 LMNB1 DTD1 SFPQ CSPP1 NSD2 ZNF382 ODC1 THSD7A TUBB ADAMTS18 EIF4G2 MYH10 PDE5A SOX4 TCEA1 ZNF70 NREP FADS1 TMEM97 FRMD4A HNRNPM PAPSS1 TEAD1 SSRP1 NETO2 ZNF260 FTL SLC4A7 HNRNPA2B1 RPL38 RPL37 MCM5 RPS29 USP33 NFE2L1 RPS15 PROM1 TENT5C FUS RCC2 DHX40 VCAN KLHL23 PSPC1 RPL3 ZNF708 GTF2I AK1 HNRNPA1 NNAT SLC38A1 ATRX KDM5B TBC1D22B MACROH2A2 CTXN1 RSRC2 GSTM3 CHMP2A SATB1 SLC16A1 ASRGL1 CCDC7 JPT1 HMGB1 KIDINS220 FHIP2B PAFAH1B3 HNRNPDL OXR1 RPLP1 HERC2 EIF4B HMGA1 TIA1 YWHAE ZNF586 ST7L DPH7 XRN2 MRPL30 QSOX1 ENAH SRPK1 SMS WDR73 TOP1 PTMA ANP32E RPS10 DECR1 CCT4 RPL23 HDAC2 GATA6 FSCN1 MSH6 FBLN1 PHF20L1 RBMX PAIP2B MTTP RPL36 PHF14 DGCR6L ILF2 BAZ1A NDRG1 HDX CASP6 CCNG1 DAPK1 KIF5C TMPO HDIP1 NONO GAPDH PRR15L TCOF1 HDAC5 HNRNPR POLR2A GDI2 BLOC1S6 SRP72 ZNF692 WDR72 RSL24D1 SFRP5 HMGB3 C12orf57 SOX11 NFIB TRA2B SLITRK6 FAM133B ZNF714 SMIM26 NPM1 SPART AKAP9 CHD3 SMARCD1 ARHGAP28 CCDC66 RPS24 PLIN2 E2F3 TMSB15A STAM2 SMC3 APEX1 HCFC1R1 GMNN FBL PUS7L WDHD1 NOVA1 PSMD5 NSG1 SLC23A2 TUBB2B NSD1 OSBPL9 SFRP1

Column: mmc4.xlsx-Table_S6-Unnamed_3
Genes (66): MDK RGS4 TRIM38 PCOLCE TENT5A SIM1 CPB1 BEX1 NPNT UCP2 FTH1 EPSTI1 MAP3K13 PGM2L1 NPC2 SMAGP SULF2 SMPD1 RPL4 MT-CYB NDUFS4 RPL27A FRZB SLC15A2 AK9 ATP5F1A PSAP LHFPL6 CCDC68 NEK11 EMC4 SMOC2 RPS5 VTN CHRDL1 C1GALT1C1 SERPINF1 RPLP0 SERPINI1 TMEM256 APOE CD164 PRSS1 FBXO2 CTSB LYPD1 KCTD16 PRSS2 BEX5 CD63 FSTL5 PLD3 TPT1 IGFBP2 TTR LYST SPINK1 CD99 SPARC EAF2 AOC1 MRPL3 SPAG16 HPCAL1 SPINT2 IGFBP5

Column: mmc4.xlsx-Table_S6-Unnamed_4
Genes (79): STAT1 ASRGL1 ARHGAP28 GPR180 DGKH AP1S3 DHFR2 PTBP1 ONECUT2 GLO1 CHMP2A SLC38A1 CHSY1 PLPBP SLC16A1 HSPE1 PUS7L NIP7 RBL1 SNRPB2 CKB SFRP5 EIF5B PCNA WDR77 GOLGA8A PMAIP1 LARP1B THOC6 SRRM2 ROBO2 SLC7A1 TBX1 TGFBRAP1 NDUFA3 HCFC1R1 HNRNPAB ATAD5 NUCLEOLIN H2AC17 SRSF10 RIPPLY3 ILF3 HSPD1 GLI3 C14orf132 SMIM26 OSBPL1A XRCC5 PSMD5 HSP90AA1 PARP1 CKLF SOX11 SMC3 VCAN SLC43A3 YWHAE ENO1 MEX3D GSTM3 CPM TUBB2B TPI1 FSCN1 OSTM1 WDR72 YBX1 LDHB RSL24D1 TTC19 SMG7 H2AC6 POGLUT3 PTMA EIF1AX PROM1 KCTD3 CAMK2N1

Column: mmc4.xlsx-Table_S6-Unnamed_5
Genes (131): ELAPOR1 STAR UBXN10 MAP3K13 IFI16 DEPTOR RPLP0 THUMPD3 SERPINA5 XBP1 ITPR3 RPS18 RPS5 HLA-C RPS23 EIF4EBP1 SSC4D EMC4 LRRC9 TRAF6 C10orf95 RPS12 LYPD6B RPS27A SERPINF1 APOC1 RPL13A BTF3 BEX5 TSPAN15 MT-ND4 ALDH1A1 HEY1 NBEAL2 RPS13 CFAP276 DNAJC15 CFAP126 NDUFS4 RPL8 MTRES1 BEX1 SERPINF2 DRC1 ZNF283 GCNT1 PABIR3 PROCA1 RPS17 RPS14 CSGALNACT1 AMHR2 GJA4 CLDN18 RPLP1 LMX1B RPS2 TRIM50 RPS20 RPL28 PDE8B CPB1 AFF3 ZNF22 RPS6 CFAP45 CDPF1 CLMN ANGEL1 TPBG GLMP EEF1A1 HMGCS2 AMBP RPSA HLA-B PRPH2 ZNF528 SEMA4G HEMK1 TM4SF4 MTM1 CTSE LMAN2 F2 FAM81B PIERCE2 RPL19 TPT1 CA14 PRSS1 FAM174B HPN NR1H4 PRSS2 TTR RPS9 GPR37 RPL27A DBI TMED6 CD164 GDPD5 CDH10 VTN DRC2 PLEKHB1 NIPAL3 TATDN3 EEF1B2 RPL4 SERPINA1 FHAD1 TOMM7 CAPN9 RPS28 CPA2 GRAMD2B NTN4 APOA1 GPKOW PDE11A LTB4R MID1IP1 SPARC APOE MGST2 FLYWCH2 FOXA3 MRPL3 CPA1

Column: mmc4.xlsx-Table_S6-Unnamed_6
Genes (247): ZNF570 VPS13A CACHD1 ZNF17 METAP2 FLII CBX1 FAM199X BZW2 SLC48A1 KLF12 ZC3H7A TTC3 G3BP2 NETO2 TIMP2 C14orf132 SCGN RNF208 ANXA13 SNX19 PNMA3 CCDC198 SECISBP2 SMARCA5 LAD1 CHMP2A CLDN6 SLC19A3 CALB1 UBQLN2 KCNJ13 ADAM19 AMOTL1 DYNC1LI2 RUSF1 MDN1 ROBO2 NFIB GSR PIM1 CPM PCSK1N ZC3H7B SLC7A5 CRMP1 DZIP1L DNAAF4 HERC2 TUBB3 ZFAND5 RPP25 B3GLCT IMPDH1 ABCC4 ARAP2 HEATR1 SLC35B3 FAM8A1 UBE3A HNF1B CD55 PPP2R2D L3HYPDH MGRN1 ADH5 FAM53B FSCN1 HS6ST2 RAD54L2 THOC6 CEBPD H3-3A PMAIP1 CNTNAP2 ZNF454 TCEA1 WDCP TNRC18 IQCC PPM1B SLCO5A1 MAP1B GORASP1 PDZD8 ZFP64 CSDE1 FAH ARHGAP44 DNMT1 U2AF2 WDR76 NT5DC3 PRRC2C RALGPS1 JRKL ENO2 NLRP1 SPTLC3 ZFP82 FGFRL1 TUBA1A PCDH7 EPHA7 LDHB ILF3 SYNC DHX8 PTP4A3 MTBP ZNF253 TPM1 CA2 PHACTR4 BCL7A CPNE1 GFER DIRAS1 ZFP69 IRX2 ZDHHC21 RERE ANXA8L1 SLC25A22 PRKX SLC16A2 PHLDA2 ZNF75A RSKR LUC7L3 EXT1 NDRG4 PLAUR ARHGEF10 KLHL17 PIP4K2A B4GALT2 ZNF367 C12orf75 ZNF326 TEX2 PKN3 SYNE2 ANKRD11 PLEKHA5 HCFC1R1 ZNF250 FKBP5 FZD5 SERPINE2 S100A6 TOR1B IDH3A CCDC9 BRME1 DDX47 PUS7L CD24 ATRX SETD1B OTUD6B MYEF2 RAPH1 HSBP1L1 HOMER3 ERCC5 CEP131 KMT5A PSMD5 CRIP1 RBBP9 GNG12 ARGLU1 CKB FBXW7 GPSM2 CDK17 DUSP4 INAFM2 QSER1 MGAT3 SH3PXD2B PLEKHG4B TUBB2B PTTG1IP SMIM26 DENND5A TAF8 ZNF266 DDX5 PKIA CMPK1 ZNF37A SLC16A14 NREP CCDC80 ARL5B TPM4 EPHA4 TBX1 ZNF544 TMSB10 SUDS3 DYNC1H1 SOX11 DZIP1 ZNF276 EFNB2 NICOL1 AP1S3 MARCKS TMEM70 TAX1BP3 ELOVL5 LENG1 ARHGAP18 HDAC6 ERF ZDHHC23 PANX1 PMEPA1 FAM89B KIAA2013 IPO8 HIPK2 ITPKC CLASP2 HNRNPAB TSPAN17 EDN1 LSS ATXN7L2 IGLON5 POLR2A MRS2 TRNT1 USH1C SCAF8 COL7A1 RCN2 CHD4 RPS6KB1 NNAT L1TD1 CYP51A1 MICAL1 E2F5

Column: mmc5.xlsx-Table_S7-Table_S7_1βHet_differentially_regulated_genes_in_early_MPC_and_late_MPC_that_are_associated_with_at_least_1_MPC_enhancer_and_or_TEAD1_HNF1B_binding_sites
Caption: respectively, and most of these genes were also associated with nearby TEAD1 binding sites (**Table S7**)  Table S7. 1βHet differentially regulated genes in early MPCs and late MPCs that are associated with at least one MPC enhancer and/or TEAD1/HNF1B binding sites
Genes (34): SPINT2 IGFBP5 SULF2 SPARC RGS4 SERPINF1 PLD3 SIM1 LYST HPCAL1 CHRDL1 LYPD1 CTSB CD63 PSAP SMPD1 SMOC2 SERPINI1 SPINK1 MDK LHFPL6 KCTD16 IGFBP2 RPLP0 CD164 SPAG16 FTH1 FRZB TTR NPNT FSTL5 TPT1 CPB1 RPL27A

Column: mmc5.xlsx-Table_S7-Unnamed_4
Genes (37): ATAD5 OSTM1 CKB ROBO2 ARHGAP28 NUCLEOLIN SOX11 EIF1AX TTC19 GPR180 FSCN1 GSTM3 AP1S3 PTMA SLC38A1 POGLUT3 KCTD3 PROM1 HSP90AA1 XRCC5 SLC7A1 GLI3 ENO1 CPM PTBP1 CHMP2A H2AC6 SFRP5 VCAN H2AC17 ILF3 SMC3 YBX1 CAMK2N1 STAT1 ASRGL1 TUBB2B

Column: mmc5.xlsx-Table_S7-Unnamed_9
Genes (59): CPA1 CSGALNACT1 SEMA4G MGST2 LMX1B RPLP0 CPA2 SERPINF2 CAPN9 GDPD5 CLMN CPB1 NBEAL2 FAM174B GPKOW LYPD6B PLEKHB1 MID1IP1 TRAF6 AMBP EEF1B2 HEY1 RPS9 RPS14 THUMPD3 FOXA3 SERPINA5 MTRES1 TPT1 SERPINA1 NTN4 XBP1 EEF1A1 PRPH2 ALDH1A1 TM4SF4 DNAJC15 ELAPOR1 SERPINF1 GCNT1 CA14 HEMK1 PDE11A ITPR3 RPL27A F2 CD164 AMHR2 CDH10 HLA-C TTR AFF3 RPLP1 APOA1 PROCA1 SPARC EIF4EBP1 BTF3 HMGCS2

Column: mmc5.xlsx-Table_S7-Unnamed_13
Genes (104): MRS2 NT5DC3 IGLON5 PIP4K2A ANXA13 PPM1B TTC3 SECISBP2 PPP2R2D ANXA8L1 MGAT3 FSCN1 EDN1 KLF12 ZC3H7B ZC3H7A SYNC CPM SLC19A3 FZD5 FAM53B ARGLU1 MTBP SNX19 ELOVL5 EXT1 PLEKHA5 GNG12 U2AF2 CLASP2 SLC35B3 ROBO2 FBXW7 HIPK2 TAF8 RERE CMPK1 EFNB2 G3BP2 AP1S3 NLRP1 CKB CYP51A1 TNRC18 SLC7A5 TIMP2 BCL7A EPHA7 PLEKHG4B ARAP2 DZIP1 PIM1 TPM1 CHMP2A ERF EPHA4 ZFAND5 RNF208 PTP4A3 HNF1B ABCC4 MARCKS ARHGEF10 PCDH7 NFIB PDZD8 RCN2 TEX2 ARHGAP18 ANKRD11 ILF3 ARL5B RALGPS1 SOX11 ZFP64 FGFRL1 CACHD1 E2F5 AMOTL1 MICAL1 CEBPD UBE3A SCGN SMARCA5 SLC48A1 SYNE2 METAP2 DUSP4 CALB1 MGRN1 CHD4 RAD54L2 PHACTR4 SH3PXD2B PTTG1IP TUBB2B CNTNAP2 DYNC1H1 TMSB10 NNAT LAD1 ZNF367 ZNF326 SPTLC3
